Source: Rummagene, which extracts columns of genes from supplementary tables. Genes are given as human symbols even where the study used another organism, and not in the table's order.

Genes (6): SPEN MSH6 ARID1A STAT5B ATR ASXL2
Column: 41598_2025_Article_24420.nxml-Table_3-Oncogenic_mutations

Genes (59): AXIN2 AFF3 AR ABL2 ATM AFDN ACKR3 ARHGAP26 AKT3 BARD1 ARAF ARHGAP35 ANK1 AKT2 ACVR2A ABI1 APOBEC3B ASXL1 BCL11A ABL1 B2M ASPSCR1 BCL6 ARID1B AFF4 ARHGEF12 ACVR1B ACVR1 ATF1 AKAP9 APC ATP2B3 BCL2L12 ARNT ACSL3 ARHGEF10 ACSL6 BAX ASXL2 ARHGEF10L ATRX AKT1 AMER1 ATP1A1 ARHGAP5 ALK BCL2 ALDH2 ATR ARID2 AFF1 BCL3 ARID1A AXIN1 ATIC BAZ1A BCL11B BAP1 BCL10
Column: 41598_2025_24420_MOESM1_ESM.pdf-2-A1CF

Genes (59): BMPR1A CDH17 BCORL1 CDC73 BCL9 BRD3 CARS1 CCNC CBL BCOR BTG2 BRD4 CBLC BIRC6 CD209 BRIP1 CBFB CDH10 CDH1 CANT1 BUB1B CDK4 CDH11 BCLAF1 CCNB1IP1 CCNE1 CCND1 CCR7 BIRC3 CBLB BRCA1 CALR PIERCE2 CACNA1D BTG1 BCL9L BRAF CD79A BLM CASP8 BTK CAMTA1 CDK6 BCR BRCA2 CD274 CCDC6 CBFA2T3 CCR4 CD79B BMP5 CASP9 CARD11 CDK12 CD74 CCND3 CASP3 CCND2 CD28
Column: 41598_2025_24420_MOESM1_ESM.pdf-2-BCL7A

Genes (59): CXCR4 CHCHD7 CYSLTR2 CLP1 COL1A1 CTNNA1 CLTC CEBPA CHST11 DCC CEP89 CRNKL1 CIITA DDB2 CYLD CTNNB1 CSMD3 CRTC1 CSF3R CRTC3 COL2A1 CHEK2 CUX1 CLIP1 CHIC2 CNTRL CPEB3 CRLF2 DDR2 COX6C CLTCL1 CHD4 CSF1R CIC DCAF12L2 CNBD1 CNOT3 CDX2 CUL3 CDKN2A CHD2 CNTNAP2 CREB1 CTNND2 COL3A1 CYP2C8 CTNNA2 CTNND1 DCTN1 DDX10 CTCF CNBP CREBBP CREB3L1 CREB3L2 DAXX CDKN1B DDIT3 CDKN2C
Column: 41598_2025_24420_MOESM1_ESM.pdf-2-CDKN1A

Genes (58): FANCC ELF3 ERCC2 EWSR1 DNM2 DDX6 ERBB3 EIF4A2 ECT2L FAS EBF1 EZH2 EP300 DGCR8 FAM47C EIF3E EXT2 ETV1 EPAS1 EXT1 EPHA7 FADD EPS15 ERCC3 ERCC5 DICER1 ERC1 FANCD2 EED FANCE DNMT3A EML4 ELN ELL EZR FANCG FANCA EGFR ETV5 FAM131B ERG ETV4 EPHA3 ELK4 FAM135B ETNK1 ERBB2 FANCF DDX5 DNAJB1 DEK DROSHA ELF4 ERCC4 ESR1 EIF1AX ETV6 ERBB4
Column: 41598_2025_24420_MOESM1_ESM.pdf-2-DDX3X

Genes (59): FOXO1 FSTL3 GPC3 FLNA GATA2 FGFR2 FUBP1 FUS FOXP1 FGFR1 H3-3B HIP1 FAT3 FLCN FNBP1 GMPS FEV FH GPC5 GRIN2A FLT4 CEP43 FBXW7 GATA1 FAT4 FLT3 FOXL2 HERPUD1 FOXO4 GRM3 FBLN2 FGFR3 GOLPH3 FKBP9 FOXR1 FES HIF1A FOXA1 FOXO3 GOLGA5 GNAS H3C2 GATA3 FBXO11 GOPC FLI1 FHIT GNAQ FIP1L1 HEY1 FCRL4 GAS7 FEN1 FGFR4 GLI1 GPHN GNA11 FCGR2B H3-3A
Column: 41598_2025_24420_MOESM1_ESM.pdf-2-FAT1

Genes (59): NRAS N4BP2 NOTCH1 NOTCH2 NUTM2B NONO NUP214 MUC4 MUTYH NCOR2 MYH11 NRG1 NFKBIE NTHL1 NTRK1 NDRG1 MYC NAB2 NFATC2 NUP98 NR4A3 MSI2 NSD2 MYO5A NCOA1 NPM1 MYCN NBEA NACA NKX2-1 NUTM1 MUC1 NTRK3 NSD1 NFE2L2 NF2 MYB NBN MSH6 NCOA2 MYOD1 NCOA4 NIN NFKB2 MYH9 MSN MYD88 MTCP1 NT5C2 NSD3 NF1 MUC16 NCKIPSD NFIB MYCL NUTM2D NCOR1 MTOR NUMA1
Column: 41598_2025_24420_MOESM1_ESM.pdf-2-MSH2

Genes (59): PDGFRA PBRM1 POLR2A PRDM16 PRF1 POT1 PIK3CB OMD PRDM2 PLCG1 PSIP1 PPFIBP1 PLAG1 PTCH1 PALB2 PCBP1 PRKD1 PMS1 PPARG PATZ1 PDE4DIP PPM1D PAX3 PRCC PICALM PMS2 P2RY8 PAX7 POLE PRPF40B PML PAX8 PAX5 PHOX2B PER1 PBX1 PIM1 PRDM1 POU5F1 POU2AF1 PDCD1LG2 PAFAH1B2 PRKCB PRKACA PDGFB PABPC1 PHF6 PDGFRB PIK3R1 PRRX1 PPP6C PIK3CA POLD1 PPP2R1A POLG PREX2 PCM1 POLQ PRKAR1A
Column: 41598_2025_24420_MOESM1_ESM.pdf-2-OLIG2

Genes (59): RPN1 RHOH RNF213 RSPO2 SDC4 RB1 SDHD RBM10 SEPTIN6 RAP1GDS1 RABEP1 SDHA RAC1 RET PWWP2A RSPO3 RAD51B REL PTPRB PTPRD ROBO2 SET RUNX1T1 SEPTIN5 PTK6 SDHB RBM15 RUNX1 SDHC RNF43 RALGDS SBDS SETBP1 SEPTIN9 SDHAF2 RAF1 RPL22 RMI2 PTPN6 RGPD3 RPL10 RECQL4 S100A7 RANBP2 RGS7 QKI SALL4 PTPRK RFWD3 RARA RAD21 ROS1 PTPRC RAD17 PTPN11 RHOA PTPRT RPL5 PTPN13
Column: 41598_2025_24420_MOESM1_ESM.pdf-2-PTEN

Genes (59): TAL2 SSX4 SYK SMC1A SMAD2 SOX2 SIRPA SFPQ TBX3 SSX2 SOX21 SFRP4 TCEA1 SND1 SS18 SS18L1 SIX1 SNX29 TAL1 SETD2 STAG1 SLC45A3 STIL SIX2 SH3GL1 SGK1 TBL1XR1 SRSF3 SKI STAG2 SPOP SPECC1 SOCS1 SMAD4 SF3B1 STK11 SRSF2 SMARCA4 STAT5B SMARCD1 SLC34A2 SETDB1 STAT3 SMO SUB1 TAF15 SUZ12 SSX1 SPEN STAT6 SMARCE1 SMARCB1 STRN SRGAP3 SUFU SRC SH2B3 SMAD3 SHTN1
Column: 41598_2025_24420_MOESM1_ESM.pdf-2-SETD1B

Genes (59): TFEB TRA VAV1 TET1 USP9X TMEM127 TCF3 TLX1 TLX3 TSC2 TRIP11 USP6 XPA TFRC UBR5 WWTR1 TFG TCF7L2 TRIM33 TPM3 TFPT TP63 U2AF1 TRAF7 WRN TRIM27 TET2 TPM4 USP8 THRAP3 VHL WT1 TRB TENT5C TMPRSS2 TRD TCL1A TP53 TGFBR2 WIF1 TPR TNFAIP3 TSC1 TMSB4X TOP1 TNC TRRAP TRIM24 USP44 TFE3 WDCP VTI1A TERT TNFRSF17 TEC TSHR TNFRSF14 WNK2 WAS
Column: 41598_2025_24420_MOESM1_ESM.pdf-2-TCF12

Genes (15): ZEB1 ZFHX3 YWHAE ZMYM3 ZNF479 ZBTB16 ZCCHC8 ZNF521 ZNF429 ZNF331 ZNF384 ZMYM2 ZRSR2 XPO1 ZNRF3
Column: 41598_2025_24420_MOESM1_ESM.pdf-2-XPC

Paper: PMC12627850
